Gene lists read by software from the paper's tables and supplementary files (Rummagene). Names were converted to human gene symbols, whatever the organism studied; row order is not kept.

Genes (53): E2F8 H1-4 RAPGEF2 H3C4 TP53I3 RRM2B BRMS1L FBXO22 TNFRSF17 DCP1B COIL ID2 PCDH8 EI24 DAAM1 LCE1E ITPKC PPM1D ACTA2 MDM2 CDKN1A DDB2 SEMG2 ITPR1 ARRDC4 RPS27L TM7SF3 SMAD5 CBLB H2BC3 TOPORS PRKAB2 LRRFIP2 BTG2 SEL1L TRIM22 CENPE GADD45A B3GNT2 CEBPD DUSP14 PRKAB1 H2BC15 TIGAR RBM12B BLOC1S2 PTGER4 SERTAD1 TRIAP1 E2F7 PHLDA3 PLK3 H2BC14
Column: EM-56-520-s008.docx-0-Gene_Symbol
Caption: Supporting Information Table S2  Click here for additional data file

Paper: PMC4506226
